Gene lists read by software from the paper's tables and supplementary files (Rummagene). Names were converted to human gene symbols, whatever the organism studied; row order is not kept.

Genes (33): MED7, MED12L, MED12, CDK8, CCNC, MED9, MED26, MED25, MED22, MED13L, MED8, MED16, MED23, MED6, CDK19, MED18, MED29, MED1, MED31, MED14, MED19, MED21, MED13, MED24, MED30, MED28, MED27, MED15, MED4, MED10, MED17, MED20, MED11
Column: mmc3.xlsx-Table_S3-Genea
Caption: three of 26 genes encoding other components of the Mediator exhibit pLI = 1; **Table S3**  Table S3. Mediator Components, Sequence Constraint, and Mendelian Diseases

Paper: PMC6451695
